Paper: PMC9577003
Source: Rummagene, which extracts columns of genes from supplementary tables. Genes are given as human symbols even where the study used another organism, and not in the table's order.

Column: Table_2.docx-0-Gene
Caption: genes (DEGs), including 85 downregulated and 91 upregulated genes ( Figures 1A, D and **Table S2**)  Click here for additional data file
Genes (175): ABCC1 ABCD1 ACAA1 ACAA2 ACACB ACAD10 ACAD11 ACADL ACADSB ACADVL ACAT1 ACAT2 ACBD4 ACBD5 ACBD6 ACBD7 ACLY ACO2 ACOT11 ACOT13 ACOT4 ACOT7 ACOT9 ACOX1 ACOX2 ACOX3 ACSF2 ACSF3 ACSL4 ACSL5 ACSM3 ACSS1 ADH1B ADH1C ADH5 ADSL AKR1C3 ALAD ALDH1A1 ALDH1B1 ALDH2 ALDH3A1 ALDH7A1 ALOX15B ALOX5 ALOX5AP AMACR AOC3 APEX1 BMPR1B CA2 CA4 CBR3 CBR4 CD36 CEL CPT1A CPT1B CPT1C CPT2 CROT CYP1B1 CYP2J2 CYP4B1 CYP4F11 CYP4F3 D2HGDH DECR1 DECR2 DHCR24 DPEP3 ECHS1 ECI2 EHHADH ELOVL1 ELOVL3 ELOVL6 ELOVL7 ENO3 EPHX2 ETFDH FAAH FAAH2 FADS1 FASN FH FMO1 G0S2 GABARAPL1 GGT5 GLUL GPD2 GPX1 GPX4 GRHPR GSTZ1 HACD1 HACD2 HACD3 HACD4 HADHA HCCS HPGD HSD17B10 HSD17B4 HSD17B7 HSD17B8 HSP90AA1 IL4I1 INMT LDHA LGALS1 LTA4H LTC4S MAOA MAPKAPK2 MCAT MCEE MDH2 ME1 METAP1 MGLL MIF MLYCD NBN NCAPH2 NDUFAB1 NSDHL NUDT19 NUDT7 ODC1 OSTC PCBD1 PCCA PCCB PDHA1 PECR PLA2G4A PON3 PPARA PPT1 PPT2 PRDX6 PRXL2B PSME1 PTGDS PTGES PTGIS PTGR2 PTGS1 PTS RXRA SCD SCD5 SCP2 SDHA SDHC SDHD SLC22A5 SLC25A1 SLC25A17 SLC25A20 SLC27A2 SLC27A3 SMS SUCLG2 TDO2 THEM5 THRSP TP53INP2 UBE2L6 UGDH UROD VNN1 YWHAH

Column: Table_1.docx-0-Real-time_PCR_primer_sequences_for_human_genes
Caption: and normalized against β-tubulin as the housekeeping gene. Real-time PCR primers are listed in **Table S1**  Click here for additional data file
Genes (9): ACOT13 ACSF2 ACSM3 D2HGDH GABARAPL1 HSP90AA1 PON3 PPARA PTGIS

Column: Table_3.docx-0-Gene
Caption: PTGIS, PPARA, and HSP90AA1 ( Figure 1E ). The corresponding coefficients were shown in **Table S3**  Click here for additional data file
Genes (10): ACOT13 ACSF2 ACSM3 D2HGDH GABARAPL1 HACD4 HSP90AA1 PON3 PPARA PTGIS
